Gene lists read by software from the paper's tables and supplementary files (Rummagene). Names were converted to human gene symbols, whatever the organism studied; row order is not kept.

Genes (11): APBB3, BCL2, CDH8, CR1, EPHA1, EPHB2, FBXL3, NOL4L, PTPN5, RAB10, SPTLC3
Column: main.nxml--Candidate_genes_under_the_linkage_peak
Caption: regions with HLOD scores equal to or exceeding 3.6 in either model (Fig. 1, **Table 2**)  Two-point genome-wide linkage analysis results from single-marker affecteds-only and age-dependent penetrance models (HLOD ≥ 3.6)EPHB2CR1RAB10CDH8XRCC4, MEF2CAPBB3EPHA1PTPN5FBXL3DNAJC3, VPS36CLN3, APOBR, IL4RADCY7, FTOLAMA1, PTPRM, ANKRD12, RAB12, NDUFV2BCL2SPTLC3NOL4L

Paper: PMC6215058
